Paper: PMC5985559
Source: Rummagene, which extracts columns of genes from supplementary tables. Genes are given as human symbols even where the study used another organism, and not in the table's order.

Column: 13569_2018_Article_96.nxml--Gene
Caption: differential expression of several genes among the different types of smooth muscle tumors (Table **2**)  Significant differentially regulated genes in PTSMTs and leiomyosarcomasWNT6WNT10AMYCCyclin D2WNT9BGAS1PRKD1FGFR1Beta-cateninDHHLFNGMFNGPRKACAIGF
Genes (12): DHH, FGFR1, GAS1, IGF1, LFNG, MFNG, MYC, PRKACA, PRKD1, WNT10A, WNT6, WNT9B
